Paper: PMC5125324
Gene lists read by software from the paper's tables and supplementary files (Rummagene). Names were converted to human gene symbols, whatever the organism studied; row order is not kept.

Column: JCMM-20-721.nxml--Protein
Caption: additional markers (Tables 1 and 2). Both mouse and human basal PESCs share the CD9+/CD24+/CD29+/CD44+/CD47+/CD49f+/CD104+/CD147+/CD**3**  Cross‐species comparison of surface proteins expressed by basal PESCsCD9CD13CD24CD26CD29CD44CD46CD47CD49bCD49cCD49dCD49eCD49fCD51CD53CD54CD55CD58CD59CD63CD66CD71CD73CD74CD81CD86CD91CD95CD98CD99CD104CD109CD119CD124CD125CD126CD138CD146CD147CD151CD153CD164CD166CD171CD200CD210CD221CD223CD227CD271CD273CD274CD321CD326CD340β2‐microglobulinSca‐1H‐2KbH‐2KdHLA‐ A,B,C
Genes (49): ALCAM ANPEP BSG CD109 CD151 CD164 CD200 CD24 CD274 CD44 CD46 CD47 CD53 CD55 CD58 CD59 CD63 CD74 CD81 CD86 CD9 CD99 DPP4 ERBB2 F11R FAS ICAM1 IFNGR1 IGF1R IL10RA IL4R IL5RA IL6R ITGA5 ITGA6 ITGAV ITGB1 ITGB4 L1CAM LAG3 LRP1 MCAM MUC1 NGFR NT5E PDCD1LG2 SDC1 TFRC TNFSF8
